Paper: PMC5601632
Gene lists read by software from the paper's tables and supplementary files (Rummagene). Names were converted to human gene symbols, whatever the organism studied; row order is not kept.

Column: oncotarget-08-58050-s002.xls-THCA-gene
Caption: (top 89, 100, and 100 driver genes for THCA, HNSC, and KIRC, respectively (see **Supplementary Table 1**)
Genes (89): AFDN, CAV1, SP1, MAPK3, RELA, LYN, ITGB3, ABL1, PRKACA, HRAS, TAF1, PARP4, FAS, TNXB, YWHAG, IL4R, NCOA3, TGFBR1, TJP1, NCK1, VCL, RB1, SMAD3, NCOR1, HSPG2, LRP1, CRK, PTK2B, NOTCH1, BAD, PTPN6, CDC27, CTNNB1, RASA1, MET, AXIN1, YWHAE, HDAC1, COPS6, MAPK9, SVIL, JAK1, MCM7, PRKDC, FN1, DLG4, THBS1, TP53, MCM2, EGFR, AKT1, CBL, IGF1R, PAK2, TEP1, PTEN, EP300, MAP3K3, ATM, SMURF2, KDR, PTK2, JUN, IRS1, SYNE1, PIK3R1, RXRA, HSP90AA1, NRAS, SOS1, PIN1, INSR, ATN1, C3, ERBB2, ACTB, HSF1, FLNA, ITGB1, DLG1, PML, CAMK2G, YES1, CDC42, YWHAQ, PTPN11, TG, PLCG1, MAP3K5

Column: oncotarget-08-58050-s002.xls-KIRC-gene
Caption: (top 89, 100, and 100 driver genes for THCA, HNSC, and KIRC, respectively (see **Supplementary Table 1**)
Genes (126): LRP1, RAC1, PCNA, SHC1, APC, STAT5B, EP300, TAF1, HRAS, PTPN6, MAP2K3, SETD2, NOTCH3, AFDN, PTK2B, PTPN11, THBS1, MACF1, RELA, ITGB2, AXIN1, COPS6, HDAC1, GRB2, WASL, CTNND1, NRIP1, CTNNB1, FLT1, TGFBR2, PBRM1, C3, MAP3K5, XPO1, NCOR1, NOTCH1, SYNE1, PTK2, JAK3, COL5A3, GNA13, SPEN, EGFR, TSC2, ERBB2, ATN1, CLTC, MCM7, CSK, FLT4, NCOA2, RARA, ITGB1, CD4, PDGFRB, AKAP9, HSP90AA1, PTPRC, PTPN13, LRP2, HSPA8, ROCK1, NFE2L2, PRKDC, SOS1, PRKACA, NCOR2, FLNA, SVIL, STAT3, BMPR2, LCP2, ABL1, TP53, RB1, AKT1, CSNK2B, RASA1, SYK, NCOA3, NFKB1, NCOA1, DST, LYST, ARID1A, CSF1R, PIK3R1, ATF7IP, SMARCA4, ATM, NOTCH2, JUN, HGS, PTEN, BAP1, SMAD3, KDR, CREBBP, BIRC6, FYN, STAT1, PML, SRC, PAK1, ABCA1, DAXX, CBL, COL1A1, INSR, IL6ST, PRKCD, COL1A2, POLR2A, SMAD4, MMP2, SMAD2, DCN, MAPK3, FN1, MAP3K7, TJP1, HSPG2, JAK1, ATXN1, PABPC1, MAPK14

Column: oncotarget-08-58050-s002.xls-HNSC-gene
Caption: (top 89, 100, and 100 driver genes for THCA, HNSC, and KIRC, respectively (see **Supplementary Table 1**)
Genes (202): ATRX, NSD1, FADD, STAT5B, ACVR1, IKBKB, MACF1, PDGFRB, DYNLL1, ARPC1A, FXR1, TRAF2, NCOR2, YWHAB, HRAS, ZNF655, RELA, SOS1, PLK1, GIGYF1, ERBB2, SYNE2, SMAD3, PDPK1, ATXN1, ATM, ASPM, MMP2, FLNA, MTA1, CRKL, PRKCZ, CALM1, STAT5A, BRCA1, NID1, LRP1, PTPRC, TGFBR1, EPHB4, CAV1, TSC22D4, CTNNB1, SOX2, NCOA1, PIN1, RAF1, EXOC3, C3, RB1, PCOLCE, IGF1R, CSNK2A1, ITGB2, HERC2, PDCD6, JAK1, PTPN1, CXCR4, TUBA4A, NOTCH2, MFN1, YWHAG, TJP1, MAP1B, COL1A1, IRS1, TGIF1, GSK3B, SVIL, ACTB, TESK1, SMARCA4, PTK2B, PRKDC, MAPK14, ACTN1, TGFBR2, NR3C1, CBL, MCM2, MTOR, ROCK1, HSPG2, LRCH4, SMAD4, HCFC1, IKBKG, UBE2I, PLCG1, NFE2L2, PTPN6, RYR1, PARD6G, FGFR1, YWHAQ, STAT1, KDM6A, HUWE1, PRKCD, CREBBP, FAT1, SMURF1, ATF7IP, CTDP1, AKAP9, CRK, CASP8, SHC1, NCOA3, AKT1, DCUN1D1, ITGB1, TP53, CPSF4, WNK1, MBP, MCM7, ROBO1, EGFR, PAIP1, THBS1, SMAD1, COL1A2, AFDN, COPS6, FN1, NCK1, PARD3, PPFIA1, SKIL, TAF6, ATP5MF, ATR, CUL1, DST, PDAP1, PXN, PRKAA1, CDH1, RAC1, MAP3K7, STAT3, EPHA2, SMAD2, PIK3R1, OBSCN, MDM2, TRIP13, LTBP1, CNDP2, HSP90AA1, PTPN11, GNB4, TPM2, CASP3, GNB2, FRS2, APP, SRRT, LAMA4, TAF1, BGN, CHMP4B, CHUK, DCN, VCAN, DLG1, TRRAP, PILRB, APC, PTK2, MAPK1, HTT, NCOR1, PRKACA, ZNF639, EP300, RASA1, PIK3CA, INSR, NOTCH1, SYK, NFKB1, TRIP6, CREB3, ACTL6A, FLT1, NCOA6, YWHAZ, JUP, MCM3, LYN, ARPC1B, VIM, ATN1, POLR2A, TLN1, IRAK1, SHB, AHNAK, FGFR3

Column: oncotarget-08-58050.nxml--Gene
Caption: benchmark dataset, to evaluate the comparison, we used the three measures (Precision, Recall, and F**1**)  Top 5 cancer–associated driver genes in each three cancer typeEGFREP300NRASLYNPTPN11TP53PIK3CAFADDPBRM1SETD2BAP1SRC
Genes (12): LYN, PTPN11, SRC, EP300, TP53, PIK3CA, PBRM1, BAP1, FADD, EGFR, SETD2, NRAS
